Paper: PMC3062723
Source: Rummagene, which extracts columns of genes from supplementary tables. Genes are given as human symbols even where the study used another organism, and not in the table's order.

Column: v1.xml-Table_1-Gene
Genes (16): RBBP8, FANCL, SMUG1, BRCA2, GTF2H5, PARP1, PER1, RPA3, MSH3, XRCC4, MGMT, WRN, DCLRE1C, LIG4, RAD54B, XRCC5
